Paper: PMC10291091
Gene lists read by software from the paper's tables and supplementary files (Rummagene). Names were converted to human gene symbols, whatever the organism studied; row order is not kept.

Column: fimmu-14-1149203.pdf-7-Therapeutic_Target
Genes (5): IL17A, IL17RA, IL6, TNF, TSLP
